Source: Rummagene, which extracts columns of genes from supplementary tables. Genes are given as human symbols even where the study used another organism, and not in the table's order.

Genes (9): ELK1, HRAS, MAP2K1, MAP3K1, MRAS, MYC, MYCN, RAF1, RPS6KA3
Column: 12859_2022_Article_4891.nxml--Unnamed_0
Caption: MSS samples. Genes with ABCG2 direct interaction determined by IntOMICS are listed in Table **4**  Genes with ABCG2 direct interaction and the confidence of the regulation (w) determined by IntOMICSLow-RFSELK1HRASMAP3K1MAP2K1MAPK1/ERK2MAPK3/ERK1MRASMYCMYCNRAF1RPS6KA3ABCG2 CNV

Paper: PMC9396869
